Paper: PMC4101344
Source: Rummagene, which extracts columns of genes from supplementary tables. Genes are given as human symbols even where the study used another organism, and not in the table's order.

Column: main.pdf-2-Symbol
Genes (15): PGM2L1, TDP1, CDH6, KCNJ11, ADGRF1, ARL14, UBE2G2, CGNL1, TRIM31, DUSP10, ZC3HAV1, CCDC198, SERPINA1, FOS, CCL26
